Paper: PMC9364530
Gene lists read by software from the paper's tables and supplementary files (Rummagene). Names were converted to human gene symbols, whatever the organism studied; row order is not kept.

Column: 12964_2022_Article_925.nxml--22Rv1_Upregulated
Genes (6): SOX9 ELF3 PTCH1 PTK2 IHH BMP2

Column: 12964_2022_Article_925.nxml--Unnamed_10
Genes (9): IHH CSF3 ICAM1 FGF9 BMP6 BMP2 PTCH1 ESR2 MMP16

Column: 12964_2022_Article_925.nxml--Unnamed_12
Genes (6): ESR1 CSF3 MMP16 ESR2 ICAM1 FGF9

Column: 12964_2022_Article_925.nxml--Unnamed_14
Genes (6): FGF9 ESR2 BMP6 CSF3 ICAM1 MMP16
